Gene lists read by software from the paper's tables and supplementary files (Rummagene). Names were converted to human gene symbols, whatever the organism studied; row order is not kept.

Genes (9): ZEB1 NFKB1 TEAD1 ELF5 SP1 ZNF354C ELK1 ZNF423 RELA
Column: pone.0035423.s006.pdf-0-REL
Caption: **Table S5**  Complete list of predicted transcription factor binding sites enriched in the promoter region of up and downregulated gene in 402-91/ET cell lines.(PDF)  Click here for additional data file

Genes (2013): ADRB2 TRAF3IP2 ARSJ HNRNPL TMEM115 ABCB9 PEX7 TAX1BP3 TXNIP CLEC11A PPRC1 SLC27A4 ENSA SHROOM1 KDM5C LSM14A LARP6 RASSF7 DUSP16 FHL3 CYBA IGFBP7 ACTN4 MGAT4B TNFSF9 BRMS1 SCD GRK6 MPI STK38L PFN2 HNRNPDL SLC19A2 SLC16A9 RIN1 DAPK3 RPA1 LCN2 COL12A1 MAGEB2 ZNF347 PPP1R14B CD40 TUSC1 PLAC8 PLPP3 NPC2 ZYX RFX1 TM4SF1 STAM IGF2R FOXP4 NPTXR PIGH PSME3 TRIB3 CENPT ABCD3 WDR76 RAP2C BCL2L1 PALM C14orf132 SERPINB1 ELF3 ADGRG6 ANKRD13D MVD PITX2 INTS3 ZNF107 MAMDC2 SLC27A2 PTPN23 INAVA RUFY1 H2BC11 LMAN2 EPB41L1 WWOX UBE2E2 RALGPS1 ZNF124 LRRC23 SEC61G GNGT2 TRDMT1 TRIM26 NEDD4L FOLR1 ANKRD10 HYLS1 ADNP EMP1 DCAF7 TBL3 ZNF697 TMBIM1 ATP5PO ARHGEF1 GNAS F3 ISYNA1 LY96 PLXND1 PPP1R11 MTG1 PEX26 SYNGR2 MCCC1 ST6GALNAC4 ROMO1 CEBPE ZNRF3 EDN1 ALOX5AP BDKRB1 FHL1 SYNE3 IDH2 ITGB5 ZNF138 TTC12 RAB28 SLC30A3 FABP5 UBA1 ALG13 TP53I11 JDP2 SYTL4 MFNG NAPA ELK1 BRWD1 SMARCD3 CTSV SLC35G2 SART1 SOX13 ERCC5 CEMIP TMEM121 PXYLP1 CCDC85B ZDHHC24 GNG7 CX3CL1 SFRP1 TLE2 LIMS2 BOLA2B MID1 GNAZ KRT16 ZNF415 RPS6KA3 PITPNA ZNF280A FMNL1 LIN52 COL6A1 MGMT PARP4 ADAM33 ATP8B3 RGS2 AHNAK2 PFKFB2 CUEDC2 GPAA1 RPL22L1 C1QTNF6 FOXC1 HYOU1 MPP4 TUG1 HMGA1 SPRR1A USF2 LRRC8C FANCD2 CSF3 ATP6V1A LGALS9 MYH9 MIS18BP1 TTYH3 CHRNB1 ZNF92 APRT TAF11 WWTR1 MUS81 WDFY3 AGPAT3 CSNK1G2 MPDU1 ZNF665 SALL2 FCGRT SAMD3 DDR2 C2CD2 PLCB4 CTBP1 SURF6 CDKN2A JRKL GSDMD BCORL1 TRAF5 GULP1 FAM177A1 OAS2 MED24 VTA1 KHDC1 MIF4GD SNURF EPSTI1 DIP2B SH3GLB2 BACE2 CKB ACOT8 RCN3 GEMIN4 DNAJB4 CD248 RASGRF1 CXCL5 MAPK11 CHST11 PRR5 ADCY7 FGFRL1 ALG1 IMPA2 ARL4A TRA2A FXR2 ADD3 ACTR3B RAP1GAP2 TRAF6 MIMS2 SCAMP5 LRIG1 CHCHD7 TTLL12 CSAD PLTP AHR AOPEP REC8 CBLB HLCS TMEM126B SMAD3 ADARB1 TRNT1 XIRP2 DTNB PSKH1 SYTL1 IL15RA LRIF1 SLC2A4RG ITM2C ZNF714 SMN1 ABTB1 ARHGEF19 TMEM25 H2BC12 BMERB1 UTP23 TSHZ3 MAP3K5 MT1G DCUN1D5 GNPTAB FBXO32 MAPK12 MRS2 PTBP3 PSG8 SSBP4 FBXO3 RPS6KA2 CD3E TNXB RPH3AL ABCA5 RPS29 HOXB3 HFE BRD3 RPL38 SIPA1L3 SAA2 XAGE2 ZNF567 PLAG1 DBNDD2 SLC6A6 PALD1 BRD2 CDK16 EPHB2 PIM2 CXCL3 NUDT8 AMDHD2 UBE3C IL23A RPS27 GLS LYN ZNF32 SLC18B1 SIPA1L2 ZNF160 DTX3L SF3A1 C1S RIN2 KISS1 MOB1B CCDC80 SERINC2 PARVG CCDC15 TSPYL4 COL4A6 DMD CEP164 PLXNB1 NR1D1 ETFDH NFE2L1 CIRBP TLE5 RCE1 COL5A1 HPCAL1 CCL5 CLCF1 SQOR CIZ1 TNIP1 AGPAT1 TNF EPAS1 ADIPOR2 GRK2 APOLD1 PARD6G PTPN21 NDUFA3 NUCKS1 MOGS TMEFF1 ZNF354A UTP25 ARHGEF11 POU2F2 GFER LPCAT3 ACP2 BCR ESD GNB2 COL18A1 DDX3Y DLG5 ETV7 TPD52 APH1A ALPK2 TXNRD1 RPS13 CIMAP1D SUPT6H KANK2 TIMM8A NGFR CRYL1 ARMCX5 IFI6 ENOSF1 FARP1 RAB40C NEK1 KBTBD11 RPL36A CORO1B COX7B HSP90B1 CA9 CWF19L2 ZNF416 RFX2 GSTM3 TRAF1 GUCD1 FKBP1B TM7SF2 VPS26C CAPN1 TCF19 TMEM237 SAA1 UCP2 YPEL1 RABAC1 S1PR5 P3H4 RPLP2 OSR2 PLCB3 RAVER1 GDF15 PRPS1 CHCHD10 MYEOV BTBD2 GSTM1 PYGB ZSCAN5A RAD23A ZMYND8 LAMP1 DVL1 GCHFR BIRC2 FAM89B DESI1 DCBLD2 HIP1 RTN4R SPATA22 FGFR3 PPP5C COMTD1 RETREG2 PIANP CD44 CD58 AKT1 SETMAR FOXN3 SORD ADGRA2 APOL1 LSM4 ZC3H12A NCOA5 CBX8 CPA4 SH3KBP1 KCTD12 SHKBP1 ZC3H7B CNN1 F8A1 ZNF430 C9orf72 MT1F RAB32 PGAP3 CBR3 PTPRF MNT LGMN DYNC2LI1 FRAT2 FERMT3 C19orf25 ACADS STARD3 NPPB HACD2 CNPPD1 IDS MLLT10 CNIH3 CXCL16 SLC16A3 COL4A2 SOAT2 DAP IFNGR2 OR2H1 TMEM164 MAPK13 FAM8A1 PGAP1 PRKD1 NDUFB3 UBE2Z PPP1R15A UCK1 TOB1 PRAME UBAP2L HLA-E ZNF680 SCYL1 CREG1 E2F4 SDC3 STEAP3 UROS ANXA6 ELK3 PNPLA2 ARHGEF12 PLEKHF1 ALG9 ANXA8 CRLF1 ORAI2 TYW2 GDPD5 RRP1 SBSPON SLC43A3 TTC21A ZNF525 TNS3 CHORDC1 SLC12A7 FPGS KIFC3 CFL1 EPB41L5 CRIM1 MRTFA NBL1 ZFP62 PHLDA2 GYG2 LRRC61 UHRF1 GNB5 IKBKG LOC102724197 IGFBP6 PAG1 UPF3A DLX4 MAPK3 LRRCC1 MID1IP1 DOCK6 ROBO4 HOXB7 PIP5K1A SLC9A8 TBXA2R PPM1F NBPF11 ROR1 TYK2 CPT1C EXD2 MYO1E CEBPB ZNF529 ZNF254 NACC1 ELOVL6 SDC2 ZNHIT2 MKNK2 LRP10 TRMT2B PPP4R4 SMCO4 GMPPA CBX6 LRRC75A ARHGAP42 MYO6 ASPH GADD45B ZNF232 FUT4 GTF3C1 CDKN1A LRRC34 GPR162 SCARA3 DLX2 DIRAS3 BIRC3 BDKRB2 ZSWIM1 EIF5 PCGF2 LCP1 SQSTM1 EEF2KMT DRAP1 SUPT5H CHD7 CCL20 NYNRIN ZNF331 RNF141 H4C11 SIPA1L1 DPP9 MAPK1 OR7E24 FAM241B ZNF384 BLOC1S6 SHARPIN MAPKAPK2 TMEM87B ARL4D CELSR3 REEP6 FUS TMEM185A ALDH6A1 HOMEZ CD70 LURAP1L SCRN2 ZNF671 ZFHX3 HSPA1A IER5L RHOF ZNF485 ZNF493 DPM3 CCNK PMM2 RAB8A APPBP2 TRIM44 COX6C CTNNBIP1 DUSP10 GGT1 EFNB1 TFPI2 SUGP2 MGARP CYP51A1 VCAM1 CA13 SLC4A2 SLC39A4 IRF2BP2 TIMM44 NECTIN2 EFNB3 METTL1 TOMM40 SAMD4A SNX5 ZDHHC14 ZNF613 SPTLC2 SEMA4C RRS1 LAMB3 BAX CORO2A CACYBP DNER ISOC2 H2AC7 PTOV1 MED12 LDLRAP1 LAMP3 METRNL SLC39A3 UST SHISA5 TMEM64 HOXD8 SLC6A8 EPG5 LINS1 GPC1 PEA15 LOC389831 VGLL3 CPT1B VASH1 CFD TNFRSF21 ASIC1 MEAK7 S100A6 DNPH1 GOLM2 PEX16 AP4M1 NNMT AVL9 STC1 LOX CLIP4 PLEKHM2 MACROH2A2 ACYP2 ERAP1 PGS1 GGTLC2 ACTR10 UPP1 HEATR5A PHF10 SH3BGRL GALNT3 PTPN1 PCGF3 OSBPL6 PPARA WNT5A PSG7 CYP1B1 PRMT2 ABL1 RCAN1 TMED10 ASGR1 ZNF548 ADAMTS1 CMIP PPME1 B2M CXorf38 HSP90AB1 KLHDC2 H1-2 GRAMD1A CERS4 ZNF155 PRR13 NPM3 NOB1 BIVM SERPINA1 NXN SPA17 TBX1 ZNF195 NTN4 KMT5A DDX28 MT1H H2AC18 CDC34 PCYT1A CPQ ICAM2 SRF BACE1 KLF2 CXCL1 MBOAT2 ENG ZNF266 NIPA1 PER3 ZNF875 PROSER2 MXD4 C1QL1 STX10 CNIH1 CTTN ZC3H6 DIPK1B IL10RB ZNF682 THTPA CRYZL1 UBR7 ZNF600 TRIM47 PHF19 NT5DC1 GNA11 DENND2A FAM167A BBOF1 PPOX DSP KDELR1 MLXIP TRIM41 NGEF SPR RAB40A SCLY ITPKB HLA-A SIDT2 SRSF7 STK11 COL3A1 ZNRD2 SNRNP70 VWA1 NSUN5 MEIS3 NREP PSEN2 SLC22A17 TIE1 SCARB1 SCARF2 FOXRED1 SPC24 ARHGEF39 CDH4 DYRK4 PPP3R1 EPHB4 PSG6 SFT2D2 ZNF284 ARMCX3 MNX1 S100A16 LYSMD2 GAA AGAP4 MED23 A1BG PLEKHJ1 LTBP3 ZNF681 TRPM4 ZFP64 EVI2B DHRS2 UBTD1 CHST2 SPSB2 GNAI2 BIN3 ASS1 ARFGAP2 WASF3 MAFF PYCR3 CHST7 PLCL2 IRF9 SCP2 BIN1 RNASE4 CAPG NR3C2 CITED4 VNN1 CSPG4 RGS19 NABP1 RNF125 ARC STAMBPL1 SPG7 CD276 ZNF197 GTPBP6 CNTLN GTF2H5 SRSF8 SYCE1 ZNF230 ERF VARS2 EIF2S3 TUBB2B ECH1 HSPB1 BCAS4 ALKBH5 EMILIN1 LMCD1 ATG13 ACOX2 STK32C ATF5 PNKD GBA2 ZMYND15 NXF2 AOX1 MSRB3 NOVA1 REEP2 GSKIP RNF217 SSH3 MEIS2 GLIPR1 TNFAIP2 SEMA4F MERTK NDST1 TUBB3 DISC1 CCN2 TAMALIN E2F5 DIO2 S100A4 GOLGA8A IL32 GSC PDS5B RBM38 DCLK1 PRR7 DDX11 FOSL1 TIMM22 HTRA1 WFDC3 RAB43 ZNFX1 EDC3 AMOTL1 MLST8 CPSF1 CDKN2C DRC9 GPSM3 CHST14 RNF135 CASP10 ADORA2A TSACC LHX2 SPRYD3 TCFL5 PATZ1 LRP11 PSMD8 TBCCD1 TEAD1 MCAM FUCA2 PFKL MRFAP1 CDK20 SPRR2B PHF8 ARL3 MAN2A1 SH3TC1 KRTCAP3 RBM15B GSTA4 ZNF551 TMC6 GPX7 WWC1 MEX3D KLHL17 POLR2L TBXAS1 TEKT4 KLF5 PLEKHG5 TIGD5 MSLN ITGBL1 SLC9A5 CXXC5 EPN2 RHPN1 ZC3H8 TXNDC16 RIOX2 PSIP1 SATB2 HIC2 BHLHE40 TMED1 ALKBH6 FRZB SRPX BAZ2B ROBO1 APOM PODXL HOXB13 BCKDHA CLDN11 SKP2 MTCP1 CHRD TMEM52B ABHD2 HTATIP2 BMP5 ARL5A ZNF721 FBLIM1 DLGAP5 IRF3 ARFGEF2 ST6GALNAC6 SLC35F6 ZNF581 CCDC28A LPAR2 DKK1 TP53 ULBP2 SMIM11 PTK7 SNCG PRPF8 NRN1 B3GALNT1 ARHGEF28 PSAP KAT5 PKNOX1 MRM3 POLE4 NHSL3 PPAN PRR12 ACSL5 ZNF439 GLYR1 CTSF FOSL2 PAPLN FBLN1 SET CTSS KCNIP3 TXNRD2 PBX4 MATN2 POGLUT2 TAPBPL RTKN SERPINF1 AK4 RPL39 CYB5R2 GSG1 ASB9 ABHD14B TCEAL1 CASK ZNF616 STT3A ABLIM1 SPIN1 ZNF177 H4C3 IGFBP3 TSPAN4 CFAP45 IL1A NIPAL3 SH3YL1 UBA6 CCDC6 SYNE2 RIMS3 ODF2L NETO2 NBPF3 TOP3B CABIN1 LIMK1 TMEM234 ARHGEF16 PDCD4 SYNE1 INPP4B VPS26B NOP53 MBP EFCAB11 MARK4 RIPK4 MAGEA12 GSK3B BAG2 GPR161 IL18BP BPNT2 PPP1R18 SEMA4B ZSCAN16 IGHMBP2 UGCG SNTA1 ZNF17 CREB5 CDA TSC22D4 SERPINB2 HOXB4 NDRG2 WNK4 FANCC ADRM1 STK35 KIAA0513 DLL1 IGFBP2 MBTPS1 TGFB2 F12 ENAH TPST1 HOXA2 MYEF2 HNRNPCL1 ARCN1 ETNK1 HMGA2 FBXO4 DHFR SDS HOXA3 B4GALT2 OSBPL3 MORC2 FBXO46 PCBD2 H4C2 NOPCHAP1 ATP13A2 GPAT3 LIF TSKU RAB1B ARHGEF26 TRAFD1 IL11RA RPS21 CIC PTPN3 VSIR INTS5 UBQLN1 G6PC3 CERS5 PDXK MRM1 BAP1 NPRL3 S100A11 MYOF C3 ZFP90 FAM86B1 SASH1 LRRC14 GSR PLPPR2 SLC7A6 ZFYVE1 TGFBI ARRDC4 CCAR2 H2AC8 EXOSC5 PCED1B CFB MIS18A PHOSPHO2 ATP5MJ NAV1 OLR1 CHST15 CDV3 ST3GAL1 ABTB2 FMN2 PGF PLCD1 ADGRB1 AHCY BCAN MAN2B1 RGS12 SNRPN BBS2 XAF1 ST3GAL3 USP47 RUNX3 ABCA3 ELOF1 ELF4 SAV1 KRT8 PTPRH EVI5L RNF130 SERF2 NRBP1 ARRB1 B4GALT7 ADGRL1 NLE1 RRM2 LTBP4 JAM2 DNM2 FBXL5 CAMK2D ADAMTS5 MT1B HTR1D LACTB2 PPP1R8 TLCD1 CDKN1C CCDC106 CORO1A APBB1 ANG ASAH2 PPP4R3A SMARCA1 SLC41A2 YAP1 CSRP1 R3HDM4 COQ6 PRAF2 CAVIN3 ZNF222 ZCCHC2 PTGER4 TLE1 PTPRG LFNG USP19 RARA FN1 AGAP3 FGF2 UCN PAEP CBS ATP2A3 CLN3 PAQR8 UTRN MPPE1 DKK3 IGSF3 YES1 PNMA2 INPP5E MTMR4 FBXO17 TCEA2 PIGQ SPRR2D KRTAP2-4 UBALD1 GPR19 PRKCA MOXD1 MGAT3 SPECC1 NFATC1 CDK2AP2 CD302 PCMT1 OLFML2A PIK3CD INTS11 MAGED2 EIF2S1 PTTG1IP TNFSF13 PRRG1 MAPKAP1 ATP11A RPS19 ETS2 DOK3 SNAPC1 NAT14 RBPMS2 PARP8 OLFML2B PLEKHA1 BET1L LARP4 B4GALT5 CCDC88A SERPINB7 TONSL LETM2 OPLAH PRKAR2B FLNA TLE4 STX3 KRT17 GP1BB CYP2R1 CFLAR BANF1 NRP1 CPZ NR2F1 SEMA3D LIMS3 CRISPLD1 TFRC INPPL1 KCTD17 CAVIN2 ETV4 HPD MTA2 ACOT13 FGF1 MRFAP1L1 RNF166 OSBPL1A C6orf136 DIXDC1 INHBA NRG1 APOBEC3G ITCH SPATS2L PIGU ZNF223 CELF1 FAM91A1 ROBO3 KLHL21 NOP16 RTKN2 IL27RA ADGRL4 DAW1 MPZL1 IL24 NDRG1 PPP1CB KCNAB2 POLR3K UBE2S WBP4 SYNC TLR4 SNX11 USP35 GATAD2B SPOCK1 CTSZ HKDC1 KCNG1 ALDH4A1 CEP112 KRT14 PRKCSH DIPK2A TTC39C ZNF595 NUTF2 SFR1 SPATA2 GBF1 RPL28 AMH MX1 STARD8 MLLT6 SAMD4B C1orf56 CYFIP2 RRP12 GPRC5C THBS1 INF2 MMP2 HLA-DPA1 USP3 BCL7B MSI2 TRMT61A GABRE AMIGO2 MRPL43 CBX7 KCNK5 GINM1 STAC TOMM20 DGLUCY ACAT2 VCP DHTKD1 TSPAN5 NBPF14 ADCY6 NDUFC2 BEX1 HTT NAP1L4 SIPA1 ZNF43 PLD3 CARD6 ABCD1 AP3D1 SAMD9L MTCH1 ERICH1 SYNGR3 PAK4 PHKG2 ABLIM3 C4B TRIM11 FST TRAPPC2B YWHAE TSPAN13 HNRNPR TMEM123 NDUFA6 NELFCD TOLLIP LAMC2 SOAT1 MRPL49 CFAP251 CD163L1 UBXN6 POPDC3 JAG2 CPSF2 LIG1 TRIM8 CDC42EP2 DIAPH3 MC1R MTARC2 TPRN COL9A2 FADS2 HSPA13 GGTLC1 DNAL4 LTB4R BAIAP2 ERG28 NHS KRT19 ME3 CGN AREG SPATA33 DOCK10 IER5 PHF23 TMEM181 ZNF469 SLC1A5 INKA2 NDUFAF1 PIR CALR ACTC1 PDE4D SIRAL2 MLF1 SCAF4 TNFRSF11B KRT15 COL6A2 BCAT1 USP9Y RFNG CCDC9 NR2F6 TTC3 TBC1D8 ZNF226 PYCR2 SDC4 CHURC1 TMEM200B PRKCZ ABCA7 PTX3 NFATC2IP RNASEH2C DONSON LIFR BCAT2 ECHDC3 NBEAL2 MAP4 NSD2 JAZF1 TCF25 NCOR1 TNFRSF25 ZNF675 BBS9 GAS6 CATSPER1 CELSR2 BTBD7 TAOK3 ZFYVE26 ZNF614 PTPRR STAC2 MAGEA6 VIM P4HTM CDC42SE1 STMN1 STMN3 EGR1 TNFSF10 MKKS SCG2 ADAM17 FCRLB H1-10 ZNF395 YIF1B DYNLL2 ZNF527 KLHL5 OBSL1 SLC7A11 PDXP NOC2L PARVB PPP2R1A TPRA1 QKI CLGN CST5 FNTB ECPAS POGK HMGB1 TESK2 MT1A SMYD3 DUSP5 IFITM1 RASA4 CHCHD5 MED29 ZBTB7A FNDC4 PELI3 SCD5 BRF1 ARF6 COA4 PARD6A GCH1 MGAT5B RNF114 AMER1 PPDPF B3GALT4 ZNF417 SLC9D1 AGTRAP CSF2 CTNNB1 COL13A1 CLTB USP25 DDX3X ANKRD39 HYI NDUFA1 RFLNB TMEM132A ATAT1 PPP1R12C RIOX1 TOMM7 PER1 AHNAK FXYD6 PAWR ZC3HAV1 TAF7 MYL5 EIF5A USP5 MGST2 EXOSC6 C9orf40 H4C13 SORBS3 PAQR6 MPHOSPH8 FCMR KCNH3 MAFK CLDN1 CCND3 RASSF4 SMURF2 VMP1 HSPA2 C19orf33 ZSCAN18 PDE4B CHID1 ZP3 GANAB KAZALD1 CASKIN2 PTPN9 PLAGL2 CBX4 ZMYM3 HCLS1 HOXD9 RBPMS DNAJC21 ATP11C H2BC14 ATP2A2 DYNLT1 STC2 OGDH CZIB PKMYT1 CRYBG3 PITPNM1 RUNX2 SSX2IP PRPF39 FBXW4 STAG3 LIMD2 HPCA MT2A CRAT CHAF1B TMEM86B RABEP1 MICALL1 LAT PTBP1 ANKRD40 PABPC4 PTPN6 PPP1CA SERPINB9 SLC12A8 JADE2 HOXC13 DIDO1 COQ2 ST3GAL5 SHISAL1 LOXL3 ABCC4 ENC1 MNS1 ZNF83 GSTZ1 BCAS3 UBE2D4 ARF5 MME NR1H2 ARID1B PDZK1IP1 FBN1 CHST10 MOB3B LRP6 PRICKLE3 PDE9A SUPT3H ZNF304 SEC23A NUBP2 FGF13 RPS26 PRSS23 TBCD PLS3 WDHD1 FLYWCH1 MOB1A SVIL CTDNEP1 NAT1 UBE2M CCNE1 KLHDC4 EVL SIAE LPXN ABHD12 PRKACA ATP5MK ITGA1 ASCC2 S100A3 ALDH5A1 FITM2 NAGPA CEBPD CCNF PKM ESRRA MSRB1 FLT4 JUP RPL15 CDK10 TAF6L TNNT1 ZNF385A ZNF419 QDPR SLC4A3 CMTM3 POLR3D ICE2 LRRC8A ZNF429 EWSR1 FADS3 RAB35 DUSP6 MICB CD68 HMGN1 DPM1 DENND11 RRAD UBQLN4 INA TPRG1L CABYR PELP1 DZIP1 EHMT1 SYNGR1 PML FAM20C MVP ABCG1 CDKL3 IL20RB EPS8 SEZ6L2 LMO7 ZSCAN2 LY6E PLIN2 NPAT JUNB FNDC3B MDC1 MYH10 SLC44A2 TAGLN2 FKBP1A ZNF91 LCA5 MBOAT1 PKN3 LYPD1 COLGALT1 ASPM FOXL2 ADISSP PCSK1N ZNF256 TSPAN9 SMUG1 GPR176 ALDH7A1 ERLIN1 PRXL2A SMARCA4 ME1 INCENP KIF7 AUTS2 CCDC47 RAB15 C1QTNF12 IL1RAPL1 ANXA4 MXD3 B4GALNT4 ZNF211 AP2B1 SLC43A2 PRR3 TRPC4AP STAT6 MT1E IER3 TGFB1I1 ZNF513 HMGN3 ADCK2 ZBTB46 TSPYL5 C6orf141 GBX2 PSCA NANOS1 ZYG11A SLC29A1 GPNMB ACACA HDHD2 TMED9 ARFIP2 EAF2 CCND1 SOX9 ADCY9 VXN CEP126 UNC119 NRIP3 HPS1 C3orf18 EIF4G3 SMYD4 FAM199X ARNT2 BMPR2 MYO5B ATP9A WWP2 FBXL7 FGFR1 ATAD3B RNPS1 ZNF100 ID1 MEST PUS7L CSNK1E ZNF28 RABL6 SRSF6 TIPE1 CAPZA1 ENTPD2 ST8SIA2 GRAMD2B ECE1 EEF2 FANCF BACC1 CDK14 NISCH BSG HDAC5 EGFL7 CTSC GPC2 CLYBL DND1 GAD1 GET1 PSEN1 PPM1A OTX1 ZNF428 GATA6 TMEM242 LHPP RBBP4 GLDC PEX5 S100A2 RANGAP1 GNL3L ATP1B1 ERGIC1 LAMA5 ZNF594 HSPE1 TRIO RALGDS PSMB9 BASP1 GRB10 LAPTM4A NLRP1 RNF113A CAMKK1 ZNF655 P4HA2 DUSP3 BMPER TSPAN15 NOTCH1 RCC2 MT1M ETV6 COL1A1 IRS2 ERC1 ANAPC15 CPA3 RBM33 TP53I13 MT1X ZNF708 BIK MINDY1 POLD4 TAGLN ITM2B ZNF346 DOK4 RB1 SLC35H1 SPTBN1 AGPAT2 MAF1 HDAC9 OR8B8 SF3A2 IFT88 SLC75A1 LAT2 PAX8 APOL3 RPRD2 MMP3 ZFPL1 ARHGAP9 PACS1 FLNC MATN3 MYB IDUA ZNF224 GATD3 PSG9 DEAF1 CREB3L2 SRR LRRC15 EEF1A2 COL4A1 BICD1 NAV3 EXO5 SLC25A22 CUL5 ARHGAP18 GALNT10 WT1 COPE CYB561 POLR1G MPC1 POLR2E ZNF282 PGK1 SDHC WDR73 COL5A2 COL6A3 SH2D2A HOXB2 PSENEN ACAT1 TTLL3 ZNF341 KLF13 C2CD4C PHLDA1 SNN TEF CDK6 NABP2
Column: pone.0035423.s002.xlsx-Sheet1-GeneName
Caption: **Table S1**  Complete list of probes identifying differentially expressed genes.(XLSX)  Click here for additional data file

Paper: PMC3327679
